Paper: PMC11290651
Source: Rummagene, which extracts columns of genes from supplementary tables. Genes are given as human symbols even where the study used another organism, and not in the table's order.

Column: pone.0306450.s005.xlsx-top_genes_log2-Unnamed_0
Genes (129): RAD54L2 GOLGB1 CCDC170 PTCHD1 CPLANE1 MLLT10 TMEM47 ATF7IP NAB1 DCP1A ZNF586 EHHADH DDX50 FNIP2 IRAG2 TRIM13 NOTCH2NLB BRD10 ENAH STS SRGAP1 C1orf115 PHIP PPEF1 MAP3K15 ZNF502 NLRP9 METAP1 PDZD2 EIF5A2 CREBBP DIS3L2 DAW1 NCOA4 GNAQ SETBP1 SMARCA2 PDE7B NKX3-1 SCN8A SLC5A11 RBBP5 LAX1 KSR2 SLC25A36 DUSP14 AP4S1 ARID5B FAM151A C10orf90 EIF2S3 EXD2 APOOL GPR19 CMTM7 TIAM1 NPRL2 CEP97 CEP112 CIT PDE11A PTPRE AICDA PTAFR SPC24 DUSP18 SHOX DNAH9 SETD5 HYOU1 IKBIP KPNA1 SLC30A7 TMEM232 GSTO2 ASB15 RABGAP1L ACER3 RBM47 NUP98 ELAVL2 CEP41 DIP2B FOCAD CEMIP2 ATXN7 ZNF43 DNAI7 WBP4 DSCAM CP ZNF836 CREBL2 NIN MTCL2 KIF3B DST ZNF451 OR7A5 BIRC6 ZBTB8A SYNJ2 NF1 FOXP1 FBLIM1 NFIB WIPF2 LRP2 CCT6A PRICKLE2 KAT2B CHD1 CDH6 HARBI1 CDC42EP3 ZNF562 SAR1A EOMES PIGS KCNJ3 CDADC1 SPATA31D3 DNAH3 NR2C1 PRDX1 DKC1 SPDYE5 KPNB1 CEP83

Column: pone.0306450.s006.xlsx-ALL_gene_interaction_results-gene
Genes (9): CD274 ERBB3 ERBB4 EML4 AKR1B1 TP53 VEGFC ALK EGF
